Paper: PMC11847731
Source: Rummagene, which extracts columns of genes from supplementary tables. Genes are given as human symbols even where the study used another organism, and not in the table's order.

Column: mmc2.xlsx-Table_S1-Supplementary_Table_1_List_of_518_T-cell_exhaustion_related_genes_and_31_m6A_regulators
Genes (518): ABCB1, ACE, ACKR3, ADAM19, ADAR, AGER, AHCY, AHNAK, AHR, ALCAM, ALDOA, ALOX5AP, AMACR, ANXA4, APEX1, APOL6, AREG, ARID5B, ARL4A, ARL4C, ARNT, ATP2B1, AUTS2, B2M, B3GAT1, B4GALT1, B4GALT5, BACH2, BATF, BATF3, BAX, BCL2, BCL2A1, BCL2L1, BCL3, BCL6, BHLHE40, BID, BIN2, BIRC2, BIRC3, BMPR2, BNIP3, BPGM, BST2, BTG1, BTG2, BTG3, C1R, C1S, C1orf162, C1orf21, CAPG, CAPN3, CASP1, CASP3, CASP4, CASP7, CASP8, CCL28, CCL3, CCL4, CCL5, CCND1, CCND2, CCND3, CCNE1, CCNL1, CCR4, CCR7, CCRL2, CD244, CD274, CD300A, CD38, CD40, CD44, CD48, CD69, CD74, CD79B, CD81, CD83, CD86, CDC42SE2, CDC6, CDKN1A, CDKN1B, CDKN1C, CEBPB, CEBPD, CFH, CFLAR, CIITA, CISH, CKAP4, CLCF1, CMKLR1, CMPK2, CMTR1, COCH, COL6A1, CSF1, CST7, CTLA4, CTSW, CTSZ, CX3CR1, CXCR4, CYFIP1, DAB2, DCPS, DDX60, DENND5A, DHRS3, DHX58, DNAJB4, DRAM1, DUSP1, DUSP2, DUSP4, DUSP5, E2F3, EEF1AKMT1, EFHD2, EFNA1, EGLN1, EGLN3, EGR1, EGR2, EHD1, EIF1, EIF2AK2, EIF4E3, EMP3, ENO1, ENO3, EOMES, EPSTI1, ERCC2, ETFBKMT, ETS2, F2RL1, F2RL2, FAH, FAM162A, FAS, FCGR3A, FCRL6, FGFBP2, FGL2, FGR, FLT3LG, FOS, FOSB, FOSL1, FOSL2, FOXO1, FOXP1, FURIN, FUT4, GABARAPL1, GADD45A, GADD45B, GALM, GAPDH, GBP4, GBP6, GCH1, GFPT2, GLIPR2, GNLY, GPR18, GPR183, GPR65, GPR83, GPX4, GSTO1, GZMA, GZMB, HAVCR2, HELZ2, HERC6, HIF1A, HIPK2, HK2, HLA-A, HLA-B, HLA-DMA, HLA-DQA1, HLA-DRB1, HLA-G, HOPX, HYCC2, ICAM1, ICOS, ID2, IER2, IER3, IER5, IFI27, IFI30, IFI35, IFI44, IFI44L, IFIH1, IFIT1, IFIT2, IFIT3, IFITM2, IFITM3, IFNAR2, IFNG, IFNGR1, IFNGR2, IGF1R, IGF2R, IKZF2, IKZF4, IL10RA, IL12A, IL15, IL15RA, IL18BP, IL18R1, IL23A, IL2RA, IL2RB, IL4R, IL6ST, IL7, IL7R, IRF1, IRF2, IRF4, IRF5, IRF6, IRF7, IRF8, IRF9, IRS2, ISG15, ISG20, ISOC1, ITGA6, ITGAE, ITGAV, ITGB2, ITGB7, JAG1, JAK2, JUN, JUNB, KDM6B, KLF10, KLF2, KLF6, KLF9, KLRD1, KLRF1, KLRG1, KLRK1, LAG3, LAMB3, LAP3, LATS2, LCLAT1, LCP2, LDHA, LDLR, LGALS3BP, LITAF, LRIG1, LRRC8C, LTB, LY6E, LYSMD2, MAFF, MAP2K3, MAP3K8, MAPKAPK2, MARCHF1, MCL1, MICA, MIF, MSC, MT2A, MTHFD2, MVP, MX1, MX2, MXD1, MYC, MYD88, MYO1C, NAMPT, NCOA3, NCS1, NDRG1, NFAT5, NFE2L2, NFIL3, NFKB1, NFKB2, NFKBIA, NFKBIE, NFKBIZ, NINJ1, NKG7, NLRC5, NMI, NOD1, NOP2, NR3C1, NR4A1, NR4A2, NT5E, NUP93, OAS2, OAS3, OASL, ODC1, OGFR, P2RX4, P4HA1, PANX1, PARP12, PARP14, PDCD1, PDCD2L, PDE4B, PDLIM5, PELI1, PER1, PFKFB3, PFKFB4, PFKP, PHLDA1, PHTF2, PIK3CA, PIM1, PLAC8, PLAGL1, PLAUR, PLEC, PLEK, PLIN2, PLPP1, PLSCR1, PML, PNP, PNPT1, PNRC1, POU2F1, PPARA, PPP1R15A, PRDM1, PRF1, PRKCH, PRNP, PSMA2, PSMA3, PSMB10, PSMB2, PSMB8, PSMB9, PSME1, PSME2, PTCH1, PTGER2, PTGER4, PTPN1, PTPN2, PTPN6, PTPRE, PTRH2, PUS1, RABGAP1L, RAPGEF6, RBCK1, RCAN1, RECK, REL, RELA, RELB, RHOB, RHOH, RIGI, RIPK1, RIPK2, RNF19B, RNF213, RNF31, RNH1, RORA, RRAGD, RSAD2, RTP4, S1PR1, S1PR5, SAMD3, SAMD9L, SAMHD1, SDC4, SDHB, SECTM1, SELL, SELP, SERPINB6, SERPINB8, SETD2, SGK1, SH3BGRL2, SLAMF6, SLAMF7, SLC16A6, SLC1A5, SLC25A28, SLC29A1, SLC29A2, SLC2A1, SLC2A3, SLC2A6, SLC39A8, SMAD3, SNN, SNX14, SNX9, SOCS1, SOCS2, SOCS3, SOD2, SORL1, SP110, SPHK1, SPON2, SPPL2A, SPRED2, SPSB1, SQSTM1, SRI, ST3GAL4, ST3GAL5, ST8SIA4, STAT1, STAT2, STAT3, STAT4, STAT5A, STK38, SWAP70, SYNGR2, SYT11, TANK, TAP1, TAPBP, TBX21, TCF7, TDRD7, TFRC, TGFB3, TGFBR3, TGIF1, TIAM1, TIGIT, TIPARP, TLR6, TNF, TNFAIP3, TNFAIP8, TNFRSF18, TNFRSF1B, TNFRSF4, TNFRSF9, TNFSF10, TNFSF9, TNIP1, TNIP2, TOR1B, TOX, TP53, TRAF1, TRAFD1, TRIB1, TRIM14, TRIM21, TRIM25, TRIM26, TRIP10, TSC22D1, TTC39B, TUBB2A, TWSG1, TXNIP, TYROBP, UBE2L6, UCK2, UMPS, UPP1, USP18, VAMP5, VAMP8, VCAM1, VEGFB, VHL, VIM, WARS1, XAF1, XBP1, XCL1, XPC, YRDC, ZBP1, ZBTB10, ZC3H12A, ZFP36, ZNF217, ZNFX1

Column: mmc2.xlsx-Table_S1-Unnamed_1
Genes (26): ALKBH5, ELAVL1, FTO, G3BP1, G3BP2, HNRNPA2B1, HNRNPC, IGF2BP1, IGF2BP2, IGF2BP3, LRPPRC, METTL14, METTL16, METTL3, METTL5, PRRC2A, RBM15, RBM15B, WTAP, YTHDC1, YTHDC2, YTHDF1, YTHDF2, YTHDF3, ZC3H13, ZCCHC4

Column: mmc2.xlsx-Table_S1-Unnamed_2; mmc2.xlsx-Table_S3-Unnamed_0
Genes (31): ALKBH5, CBLL1, EIF3A, ELAVL1, FMR1, FTO, G3BP1, G3BP2, HNRNPA2B1, HNRNPC, IGF2BP1, IGF2BP2, IGF2BP3, LRPPRC, METTL14, METTL16, METTL3, METTL5, PRRC2A, RBM15, RBM15B, RBMX, VIRMA, WTAP, YTHDC1, YTHDC2, YTHDF1, YTHDF2, YTHDF3, ZC3H13, ZCCHC4

Column: mmc2.xlsx-Table_S2-Unnamed_0
Genes (26): ALKBH5, CBLL1, EIF3A, ELAVL1, FTO, G3BP1, G3BP2, HNRNPA2B1, HNRNPC, LRPPRC, METTL14, METTL16, METTL3, METTL5, PRRC2A, RBM15, RBM15B, VIRMA, WTAP, YTHDC1, YTHDC2, YTHDF1, YTHDF2, YTHDF3, ZC3H13, ZCCHC4
